Gene lists read by software from the paper's tables and supplementary files (Rummagene). Names were converted to human gene symbols, whatever the organism studied; row order is not kept.

Genes (53): PDCD6IP, PRRC2C, NOB1, MORF4L2, SHQ1, APEX1, EIF2B3, SLC7A5, TUBB4A, H3-3A, NAMPT, KMT2A, NME2, FLNB, OGDH, MCM5, PDAP1, PAN2, H2BC12, CSNK1A1, PSMD2, SLC25A3, EZR, THRAP3, PRDX5, GP1BB, FSIP2, MCMBP, RPN1, REPIN1, MRM3, SLC13A3, VAT1, MRPL16, FLYWCH2, PCDHA9, KIF11, DIS3, ANLN, H1-3, RAB7A, RAVER1, CPSF6, KMT2C, PPAN, EIF4B, PUS1, GMPS, HCFC1, EIF4H, RPS21, CPSF7, GPRIN3
Column: LSA-2019-00558_TableS1.xlsx-WT_specific_proteins-Gene_Name

Genes (33): PLK1, AHCTF1, IDH1, MPG, MRPL27, CORO1C, BOLA1, GSR, PFKP, CDC42, TXNL1, RPSA, MCM6, ACAA2, HNRNPLL, DDX46, RBM39, MYDGF, PPP6C, MAT2B, PALLD, PKLR, CRKL, PRDX6, CTTN, HNRNPL, CRK, RPS13, MRE11, PGAM1, ACADVL, PHF5A, H3C1
Column: LSA-2019-00558_TableS1.xlsx-C35A_specific_proteins-Gene_Name

Genes (31): ELAVL1, CCT7, SUPT20H, UBA1, CCT8, ZNF775, HMGN2, EIF2A, GLUD2, EIF4A3, EFHD2, EIF4G1, MTCH2, RPL27, AHNAK, HUWE1, TAGLN2, ADD2, TOP1, RPS27, USP14, TIMM50, UBAP2L, TRMT1, PRPF19, ZC3HAV1, HMGN3, UQCRC1, RSL1D1, FLNA, KRT10
Column: LSA-2019-00558_TableS1.xlsx-WT-C35A_common_proteins-Gene_Name

Paper: PMC6933522
